Paper: PMC6408455
Source: Rummagene, which extracts columns of genes from supplementary tables. Genes are given as human symbols even where the study used another organism, and not in the table's order.

Column: 41598_2019_39564_MOESM2_ESM.xls-LFC_subread_ko_KOxWT-gene_id
Caption: 0.05; abs(LFC) > 1, case over control; see supplementary Fig. S7 and supplementary Table **S4**  Supplementary Table S4
Genes (211): CLTRN, FRMPD4, SIRPA, LMTK1, NKX2-2, CA9, AIF1L, PEX5L, FAP, TNS1, ALPL, HAPLN1, FHOD3, HPX, SCG5, SPINT1, PTGS2, LINC02798, VEGFC, DSP, HOXD13, COLEC12, HLA-DQA1, NYAP1, INHBA, HS6ST1, SEMA3D, ITGA11, OSBP2, TSPAN2, CHSY3, NXN, AMPH, P2RY6, CSF2, TP53TG5, BGN, CCL2, PCDHGB1, GPR68, VCAM1, SELL, CYFIP2, HEY2, SCHIP1, GJA5, GPR78, RNF144B, GNAZ, IGFBP3, WNT10B, IGFBP4, IGDCC4, C3, ZNF618, DACT1, RNF43, JAM2, FBN1, LYL1, NAT16, AMZ1, FGF5, DHRS2, MAGED4, DAB1, SEMA3G, PLP1, OLFML2A, LINGO2, SSC5D, TMEM154, GRIN2B, TEX19, ADPRHL1, IFITM2, IL6, BHLHE40, TMC6, NTNG2, CSF1R, MYCL, ANXA8, COL3A1, MAGED4B, PARM1, SOD3, NINJ2, SLC9A9, PBX1, CRTAC1, PAPPA, PXYLP1, TYRP1, FAM135B, UCN2, CLDN1, FLRT2, CCN2, LAMB3, GAREM2, NMU, FOSB, LRRC2, AMDHD1, FBXO43, BMPR1B, ABI3BP, SMPX, NXF3, MRAP2, IL1B, ACP3, ATP1A3, IL11, PINLYP, SPOCK3, MBP, BCAN, RAB6B, LDLRAD4, CD226, ALPK2, EML1, SERPINE1, FNDC10, NTRK2, MED12L, DPT, PLEKHG4B, SCG3, IL15RA, NPY4R, DDN, GREM2, PDGFRB, ACTBL2, EFNB3, JAG1, CHD7, IGFBP2, SLC7A7, ARAP2, STEAP2, IL7R, NPY4R2, CCL5, CADM3, IGFN1, KCNA2, CDKN1C, CCBE1, HLA-DQA2, GPNMB, SLC2A10, FHL1, CPE, APCDD1L, DDIT4, PTPN22, ACSL5, PRSS3, CDH19, ACKR1, SERPINB2, STK32A, CPED1, GLDC, ANGPTL4, ZNF699, VWA5A, ZNF502, DCHS2, MGAM, PRDM1, TYMP, TNN, BDKRB1, IL34, C1S, ALPK3, APLN, HDAC11, PCDH7, MYEF2, MATN2, LYPD3, MMP7, SLC30A3, ACTN2, BDKRB2, TMTC1, KIF26B, GCSAML, ESPN, ANXA8L1, ID4, EPS8L2, AGMAT, HTRA1, ITPRID1, SLC18A1, F3, C6orf141, NDP, PMP2, LPXN, NEGR1, ELAPOR1, QRICH2, ADTRP

Column: 41598_2019_39564_MOESM2_ESM.xls-LFC_subread_ko_KOxWT-symbol
Caption: 0.05; abs(LFC) > 1, case over control; see supplementary Fig. S7 and supplementary Table **S4**  Supplementary Table S4
Genes (210): VWA5A, MYEF2, ADTRP, WNT10B, GPNMB, HOXD13, MATN2, TEX19, AIF1L, MED12L, HLA-DQA1, HAPLN1, STK32A, NYAP1, VEGFC, SCG3, NINJ2, PINLYP, SIRPA, TYRP1, LINGO2, TYMP, PLP1, RNF144B, ABI3BP, FHOD3, PCDHGB1, CLTRN, GPR68, SMPX, CCL2, COLEC12, PTGS2, DDN, SCHIP1, SPINT1, DAB1, IL6, PDGFRB, SCG5, QRICH2, DACT1, NEGR1, AGMAT, RAB6B, ARAP2, PRDM1, FGF5, FOSB, NMU, DCHS2, CDKN1C, PLEKHG4B, IL1B, CCN2, HDAC11, MGAM, IL34, DHRS2, ZNF699, MMP7, C6orf141, PRSS3, LPXN, BGN, NXF3, FBN1, SLC30A3, BDKRB2, HLA-DQA2, ALPK3, TMEM154, HPX, SLC2A10, SELL, GRIN2B, ANXA8L1, KIF26B, NPY4R, PARM1, COL3A1, ZNF502, AMZ1, ESPN, CD226, ACTN2, C1S, RNF43, MAGED4, GCSAML, VCAM1, TSPAN2, DPT, FLRT2, DSP, ANGPTL4, CHSY3, FNDC10, GNAZ, ALPK2, ACSL5, PMP2, CCBE1, IL11, SPOCK3, ACKR1, ID4, SSC5D, DDIT4, IGFN1, BHLHE40, JAG1, F3, OSBP2, IL15RA, LDLRAD4, MBP, FAM135B, STEAP2, GJA5, ELAPOR1, AMDHD1, ADPRHL1, OLFML2A, KCNA2, FAP, CSF1R, SERPINB2, PAPPA, SLC9A9, GAREM2, CDH19, PXYLP1, LRRC2, EFNB3, TNN, PBX1, NKX2-2, IGDCC4, LMTK1, FBXO43, INHBA, ZNF618, SEMA3D, CPE, EML1, FHL1, FRMPD4, PTPN22, MAGED4B, ANXA8, C3, IGFBP4, BCAN, ITGA11, MRAP2, IGFBP2, SEMA3G, SLC18A1, CRTAC1, JAM2, NXN, GLDC, CHD7, HEY2, CPED1, ACTBL2, NTNG2, BDKRB1, CSF2, TMTC1, NAT16, CA9, TMC6, IL7R, IFITM2, H3C2, SERPINE1, CADM3, ITPRID1, TNS1, GPR78, APCDD1L, P2RY6, NTRK2, EPS8L2, MYCL, IGFBP3, TP53TG5, CLDN1, UCN2, ACP3, LAMB3, ATP1A3, SOD3, GREM2, LYPD3, ALPL, LYL1, PEX5L, PCDH7, SLC7A7, BMPR1B, NDP, HS6ST1, AMPH, APLN, HTRA1, CYFIP2, CCL5

Column: 41598_2019_39564_MOESM4_ESM.xlsx-Planilha1-Table_S4_DEGs_found_in_human_GBM_cells_with_binding_sites_in_mouse_NSCs
Caption: OE coincide with CHD7 binding sites previously mapped in mouse NSCs (see supplementary Table **S6**)  Supplementary Table S6
Genes (85): NTRK2, PBX1, COL3A1, OSBP2, BDKRB2, IGFBP2, FHOD3, IFITM2, JAM2, P2RY6, PEX5L, NKX2-2, AMZ1, PDGFRB, MED12L, SEMA3D, OLFML2A, IL15RA, NEGR1, CHD7, ITPRID1, DHRS2, F3, ADPRHL1, NXN, FBXO43, RNF144B, DDIT4, FLRT2, BGN, SCHIP1, IL6, CD226, SCG5, NTNG2, RAB6B, TYMP, AIF1L, TMC6, TNS1, SCG3, HAPLN1, LAMB3, CDH19, NINJ2, CHSY3, BHLHE40, SLC9A9, LYL1, IGFBP4, GRIN2B, VCAM1, CCL2, MATN2, QRICH2, AMPH, NDP, ANXA8, DAB1, ABI3BP, SEMA3G, ITGA11, CADM3, FOSB, APLN, IGFBP3, SIRPA, HDAC11, FBN1, JAG1, HTRA1, ANGPTL4, BCAN, IL34, GNAZ, CPE, ALPL, SLC18A1, SLC2A10, CCBE1, PAPPA, VWA5A, HS6ST1, BMPR1B, CRTAC1

Column: 41598_2019_39564_MOESM4_ESM.xlsx-Planilha1-Unnamed_2
Caption: OE coincide with CHD7 binding sites previously mapped in mouse NSCs (see supplementary Table **S6**)  Supplementary Table S6
Genes (259): CHI3L1, SERPINB9, SGIP1, SMO, CACNA1C, MAPK8IP2, MFAP3L, CACNG6, RIMKLA, GCNT2, TNFSF18, SOX21, RIMS1, ADPRHL1, DTNA, GSTO2, DSG2, ADAMTS3, CYRIA, SDC2, SRPX2, AXIN2, FAAH, HLX, OGN, PRDM9, OXTR, TTC14, CMPK2, CNRIP1, A2M, RORA, CECR2, PITPNC1, RGMB, RAB39B, ARL15, EDARADD, SPRY1, PKP2, VIT, SAMD5, NHS, ZBED3, TACR3, S100A4, ST8SIA1, SLC2A13, WLS, NDRG1, FEZ1, PRDM8, HMOX1, MGAT4C, G0S2, VAV3, PDE7B, BIRC2, LRP1, SLPI, PDZRN3, RTL1, CADM2, COL5A3, SULF2, SORCS2, JAKMIP2, KCNJ15, FRMD4B, ABTB3, SPATA13, KYNU, ANGPTL4, SHC3, STC2, GLI2, LRP1B, ITGA11, ANGPT1, GATM, HAPLN1, FOXP2, CYGB, GPR37, DRD2, AIF1L, PELI1, ADAMTS1, WASF3, LANCL3, MGAT4A, TMCC3, PCDHB5, LUZP2, COL15A1, HMCN1, NRCAM, APLN, ABCA4, PRKG2, FOSB, CSGALNACT1, EGR2, FGFR4, LCA5L, BDKRB2, CDKL5, CD37, GAB2, SLC9A9, PRICKLE1, SLC7A14, SLC40A1, RIMS3, ACOT11, SMAD6, NR5A2, SIRT4, CACNB2, ATP2A1, CHST2, LAMA2, MAST4, PPP2R2B, MICAL2, TBX18, ARSK, PAG1, RGS2, AGT, AKAP6, PCBP3, ACADL, ST8SIA2, MAF, TIPE3, SSTR2, CDH6, MEGF10, TEAD2, MYH10, PDE11A, CMKLR1, ID2, TNC, FAM78B, MAP2K6, FOXO6, FBXW10, IGFBP5, CREB5, TMCC2, SUSD4, SOX2, CDH19, CNIH3, COL3A1, SATB1, PDGFRL, PTPRN2, BMPR1B, ELMO1, OLFML3, GPR158, MGAT5, LRP4, PCSK5, STON1, DLX3, TRIM29, C1QTNF6, FGF12, EGLN3, ST6GALNAC5, RHOB, ABCA13, MEF2C, RND3, LRRN3, KCNK13, CNTN1, ITGBL1, BOC, PCSK6, PLEKHG4, CLMN, MME, SCN8A, IQGAP2, RFTN1, SH3RF3, SPNS3, SPP1, PCDH15, CTTNBP2, AMOT, POU2F2, ADCY1, SEMA3F, APBA1, TGM2, EMILIN2, CRYAB, ABTB2, XIRP1, RNF180, GHR, SYTL2, MYO10, ITGB3, RGS16, PPFIBP2, VIPR1, TGFA, PHACTR1, PALM2AKAP2, MFAP2, TPPP, FBP1, RNF144A, MEX3A, CHD7, PCDH10, PTPRN, MLLT3, EDNRA, CDYL2, GBP5, NR4A3, SCG2, DGKB, NFAM1, RORB, PLEKHA6, STAT4, SLC7A11, SLC43A2, COL12A1, TFF2, FGF14, SELENBP1, DBNDD1, LMCD1, UNC5C, NCAM2, BCORL1, SLC7A2, BCHE, DOCK9, TMEM37, CACNA1G, HSPB3, CNGB1, CSMD2, DAPK1, PREX1, BATF, BCO2, GNG2

Column: 41598_2019_39564_MOESM3_ESM.xls-LFC_subread_evoe_OExEV-gene_id
Caption: OE when compared to EV transfected cells (see supplementary Fig. S7 and supplementary Table **S5**)  Supplementary Table S5
Genes (657): CRACD, SH3RF3, FOSB, CYGB, VIT, S100A4, TGFBR1, MAP2K6, TDO2, CALB1, GRK3, RGS4, PKDCC, RGMB, STON1, PLEKHG4, SYNE4, MGAT4C, FOXL1, TFPI2, JAKMIP2, PAG1, PREX1, SYT15, RND3, TMPRSS3, SCN9A, KYNU, MEGF10, VCX2, NPIPB6, TCAF2, ZNF415, MAF, FGF14, S1PR5, CMPK2, EGR2, TAGLN, LGR6, PCDH7, NFAM1, SELENBP1, FOXO1, SAMD5, KHDRBS3, CHRNA7, EFR3B, PDGFB, SOX21, MGAT4A, WNK4, CKMT1A, ANKRD7, TSPOAP1, RSPO3, SPRY1, KCNT2, FGFR4, RBP4, LRP1B, SOD3, TACR3, ST8SIA1, ATP2A1, CYTL1, ALDH3A1, TPSG1, CECR2, CITED4, PINLYP, ABCA1, GRIN2A, ADGRF5, ITGB2, PRKAR2B, SLC7A8, CDH15, BHMT2, BCORL1, TMEM40, INAVA, C6orf132, SOWAHC, ST8SIA2, VIPR1, HPDL, XYLT2, PELI1, RIMS3, MYO10, SULF1, SPATA13, HAPLN1, SLC16A10, CCN3, ZNF821, CACNB2, PCSK6, ASTN1, ENPP2, PRSS12, SCG2, MYEOV, CXCL8, KCNA7, DHCR24, SCNN1D, GIPC3, C5AR1, SLC9A9, C11orf86, BMP5, COL8A2, CMKLR1, SLPI, PIM1, SRPX2, ARL14, MFAP3L, LUZP2, CLGN, CEACAM19, IL11, TSPY9, LRRN3, WASF3, PALD1, NR5A2, PAPSS2, MEF2C, PGBD5, SCARF1, SHISA9, COL5A3, SORCS2, TMEM59L, FBP1, PDE11A, HAPLN3, SHC3, ADGRE1, SPANXD, MAL, EFNA1, CDKL5, CSGALNACT1, COL3A1, SYTL4, LURAP1, CADM2, C5orf46, CLEC1A, TBX20, CFAP58, MYO7B, RHOU, ZC4H2, ITGBL1, SMO, TMCC2, KCNJ18, RGS16, PLEKHA6, PHACTR1, SLC30A1, CHST2, TYRP1, LOXL4, ARHGEF35, BDKRB2, INHBB, SPP1, CNN1, STK32A, SULT1C2, CNIH3, FOXD2, RTL1, DTNA, RNF144A, PRSS54, LAIR1, MFAP2, RBMY1B, COLEC10, SYT12, PI3, SMCO4, BCHE, RIMS1, FBXW10B, CYTIP, LGI4, AXIN2, UNC5C, ABTB3, ISLR2, CGB5, RORB, TP53I11, IGFBP5, CNRIP1, KLHDC9, IFITM10, ZNF618, DSG2, SPANXA1, EDNRA, CGB1, ODAPH, GCNT2, PDPN, LOC124900467, UBAP1L, KCNK3, DBNDD1, ITGB3, ANGPT1, APLN, PKP2, GNGT1, ADGRF1, ACOT11, SACK1H, XAF1, ALOX5AP, DMBT1, TLX2, SLC7A2, AKR1C2, EHF, ARHGDIB, NDRG1, ADCY8, ZBED3, SLC16A9, POF1B, RHBDL1, GNA15, BATF, HOXC6, CLMN, KLRD1, COL12A1, COLEC12, IQGAP2, ANO2, TTLL9, PLEKHH2, LONRF2, GFRA1, ZNF556, KIAA1755, ZNF302, TGM2, NRG4, RGS9, AMIGO1, SYCE2, SULF2, OAS2, CGB8, GATM, ZNF516, KCNK2, MGAT5, CDH7, LCA5L, CXCL10, CNTN1, GSTO2, PCDH10, TUSC3, MAP2, HAVCR2, SLC7A11, PTX3, ASPNAT, F2R, GALNT5, FOXF1, SFMBT2, LHB, TNFSF18, MAST4, MASP2, MSR1, ACTBL2, STEAP4, HMCN1, SSTR2, HHIPL2, S1PR3, OLFML3, CHD7, ADAMTS3, SMAD9, ELMO1, TTC14, SH3TC1, SLC47A1, ADGRL2, VCY1B, AGT, YJEFN3, TRIM29, ADPRHL1, SLC2A13, GLI2, TRIL, ARHGEF16, ZNF257, NPFFR2, MEX3A, CH25H, RBMY1D, PAQR6, ALDH1A2, CFH, OTULINL, BDKRB1, SAXO3, TRHDE, AKR1C1, UNC13A, MMP9, PPP1R3G, FBXW10, DRD2, SYT15B, KCNK13, ABCA4, ARL15, DLX3, PCDHGA4, AKR1C3, KIF26B, WLS, SCUBE3, HAP1, IGFN1, IL4I1, SEMA6B, ARHGEF5, ALPP, CEND1, CNGB1, F2RL2, PRDM8, MYH10, ZNF660, SERPINB9, CATSPERG, AKAP6, PIANP, GFI1, LCP1, ACADL, VCX3A, LIPH, SDC2, TBC1D30, MAGEC3, HSF4, CA13, SRRM3, SPATA31C2, SPNS3, CHMP1B, MAGEC2, SLITRK6, MLLT3, KCNK5, SCART1, CPA4, TIPE3, RARB, DGKB, LAMA1, WDR97, MNX1, KRT16, DNAJC12, TMEM45A, ZDHHC11B, CD69, NPTX1, ARSK, SIGLEC15, TRMT9B, GJC2, DUSP2, CDYL2, SATB1, TSPAN33, CA9, BIRC2, MOB3B, TNFRSF1B, LARGE2, LAMA2, A2M, ARHGAP4, PCBP3, C2orf76, KCNJ15, SPANXA2, STC2, TMEM119, NHS, MUSK, ST8SIA5, ZNF502, CYRIA, SPNS2, KCNE4, TNC, SCN8A, MAPK8IP2, NXF2, EGLN3, ERAP2, SMAD6, ELAPOR2, TSPAN1, C1QTNF6, PIP5KL1, PDCD1LG2, FGF12, C8orf48, CREB5, LYPD3, PDGFRL, CDCP1, ST6GALNAC5, ABCA5, EFNA3, SLC40A1, FGF5, AMOT, BMP4, CDH19, PLCH1, GPR158, AGBL2, EPGN, RIMKLA, TENT5C, HBEGF, ADCY1, ID2, STAT4, PAK3, ERVMER34-1, DYNLT5, CKMT1B, GPR37, ALDH1L1, CILP2, PDE7B, SLC52A3, SOX3, SLC45A3, SLC22A17, GDA, SYTL2, PADI3, PCDH15, PRDM9, ZDHHC11, GHRL, DAPK1, SGIP1, BCO2, OTUB2, MSH5, RAB39B, HLX, SPTBN5, PDZRN3, BOC, PXYLP1, MGAM, NR4A3, FRMD4B, LRP4, VSTM4, CCL5, FMO4, HGFAC, SUSD2, LRP1, POU2F2, PRSS3, FPR1, CTTNBP2, EDNRB, CYP4F11, SERPINA1, RTN4RL2, RGS2, FRMPD4, SPEF2, ASPHD2, SPON2, DYSF, MAP7, COX6B2, SLC60A1, RASSF4, CD274, MAOA, DNAH1, ADAM8, FAM124A, CDH6, TBX1, IL31RA, NXF2B, CSMD2, VWA7, SUSD4, TEAD2, CLSTN2, SPAG4, FAAH, RHOB, PDE10A, OXTR, CHI3L1, COL15A1, CD93, PTPRN, LRFN1, NXF3, LYPD5, VCX, KCNJ2, PRKG2, NLGN4X, CACNG6, SLC43A2, TSPY2, DOCK9, RBPMS2, ADAMTS1, RORA, NRCAM, TFF2, ANGPTL4, DEPP1, TBX18, NCAM2, CACNA1C, DDIT4L, IL7R, CGB3, LANCL3, EDARADD, GPR45, SLC7A14, PRICKLE1, ABTB2, HMOX1, NKD2, ACVR1C, FOXD3, FEZ1, GAB2, KCNH2, CXCL5, EREG, CD37, EMILIN2, MAGEA11, RFTN1, ACTC1, VCX3B, GUCY1B1, PLPP4, FAM78B, PADI4, TMEM37, CRYAB, ADRA1D, KLK6, TENT5B, VAV3, IDO1, RNF180, PCSK5, IL2RG, MME, CCDC190, SP6, TGFA, FA2H, TPPP, AMTN, DUSP15, SIRT4, CDH12, CACNA1G, KLHL4, PITPNC1, AQP9, ABCA13, PPP2R2B, GNG2, OGN, AIF1L, CD36, LGALSL, PPFIBP2, MTARC1, XIRP1, EPPK1, ITGA11, LMCD1, TMEM178B, SEMA3F, THBS1, SLC37A1, RASGRP1, SOX2, MYH15, CCDC144A, ZNF469, GNG4, APBA1, ASB2, GDF6, G0S2, AK8, HSPB3, CARD11, GHR, GARIN1A, BMPR1B, FOXO6, SPANXB1, TMCC3, FOXP2, SUSD5, ADSS1, CAVIN2, CCN2, GBP5, NPIPB9, SPOCK2, PTPRN2, BTC, PHLDB3, GPR35, PCDHB5, BRINP2

Column: 41598_2019_39564_MOESM3_ESM.xls-LFC_subread_evoe_OExEV-symbol
Caption: OE when compared to EV transfected cells (see supplementary Fig. S7 and supplementary Table **S5**)  Supplementary Table S5
Genes (658): SLC16A9, NFAM1, INAVA, OGN, LANCL3, C1QTNF6, PAQR6, PDZRN3, CACNA1G, LYPD3, FOXL1, CCDC144A, CKMT1A, STEAP4, PLCH1, DUSP2, YJEFN3, ARHGEF5, AKR1C2, TTLL9, DYNLT5, CYRIA, VCX3B, SPNS3, SERPINA1, MME, NLGN4X, GNG2, HOXC6, MYEOV, DBNDD1, PALM2AKAP2, TPSG1, ADGRF1, DDIT4L, PPP2R2B, CACNA1C, SLC2A13, LARGE2, TNFSF18, OAS2, TMPRSS3, RTL1, ARL15, TBX20, PAK3, GHRL, CILP2, FBXW10, CHI3L1, ADPRHL1, FMO4, CDH15, ALPP, ALDH1A2, RBMY1D, SMAD6, IGFN1, HMOX1, PDGFB, IQGAP2, FOSB, BCO2, MYH15, EFNA1, ARHGEF16, STK32A, CECR2, KLRD1, ALOX5AP, CACNG6, ERVMER34-1, PALD1, GUCY1B1, HAPLN3, SULT1C2, RSPO3, RBPMS2, HSPB3, MOB3B, CYP4F11, CNRIP1, HMCN1, TMEM59L, CTTNBP2, CHST2, MFAP2, F2R, RGMB, DNAH1, LRFN1, CNN1, CDKL5, GFRA1, ID2, RBP4, SH3RF3, KCNJ15, WDR97, SCN8A, SLC7A11, SYT12, IL31RA, SATB1, GDA, HGFAC, CHMP1B, PIM1, NPIPB9, GNG4, ARHGAP4, FGF14, ADSS1, SLC7A2, PADI4, TSPY9, CFH, WASF3, SDC2, ZNF257, PIP5KL1, SUSD5, RORB, TYRP1, PLEKHA6, INHBB, GATM, CDH6, SLC45A3, IL2RG, ASPHD2, KCNJ18, AMTN, CA9, NRG4, SOD3, NPTX1, SPATA13, PIANP, CNIH3, GSTO2, TGFA, PGBD5, SLITRK6, PI3, LGI4, ELAPOR2, SLC30A1, DNAJC12, ZNF302, FOXF1, FBP1, FOXD2, DEPP1, TTC14, C6orf132, CXCL10, SLC22A17, CA13, CLSTN2, FAAH, ADGRL2, GBP5, KCNK13, PPP1R3G, ZDHHC11B, ZBED3, NXF3, SPTBN5, BIRC2, TBC1D30, VAV3, UNC5C, RGS9, KIAA1755, HAVCR2, ACVR1C, ATP2A1, SPEF2, LCA5L, SIRT4, FA2H, MGAM, SHISA9, RGS4, TGFBR1, CDYL2, CARD11, CREB5, CYTIP, MASP2, KIF26B, LRP1, S1PR3, LURAP1, SCART1, VWA7, AKR1C1, PXYLP1, GPR37, ODAPH, KLHDC9, PRSS54, VCX3A, TRHDE, RTN4RL2, TBX18, SYTL4, GNA15, AIF1L, SUSD4, PLEKHH2, RNF144A, CEP290, HBEGF, ADGRF5, CADM2, NR5A2, ITGBL1, SGIP1, DSG2, MYO7B, SLC43A2, KCNK2, PAG1, CYGB, STC2, SORCS2, RHOU, ADAMTS1, XAF1, TSPAN1, G0S2, RHOB, PHLDB3, DOCK9, SLC47A1, CMKLR1, SPANXA2, DGKB, SCARF1, GIPC3, COLEC10, ALDH3A1, C5orf46, PRSS12, CLEC1A, ADCY8, BMP5, PREX1, AMIGO1, CEACAM19, GPR158, SLC9A9, DYSF, MGAT4C, HAP1, CD274, ABCA1, CCL5, GNGT1, RBMY1B, CH25H, CATSPERG, FOXP2, FGF12, CDH19, PKP2, MAGEA11, SLC37A1, COL12A1, CYTL1, CEND1, CRACD, TGM2, TFPI2, SACK1H, KLK6, VCX, RASGRP1, TP53I11, ADRA1D, ANGPTL4, SCUBE3, CXCL5, PCSK6, EPGN, PRDM9, ALDH1L1, SLC16A10, CD36, SMAD9, ANKRD7, VIT, SYTL2, OTUB2, KLHL4, BDKRB2, EPPK1, MUSK, BDKRB1, RFTN1, DRD2, ZNF469, LRRN3, PTPRN2, BCHE, NR4A3, ANO2, MYO10, CNGB1, MAGEC2, BCORL1, KCNH2, MAP7, OXTR, TMEM119, GPR45, RIMS3, AKR1C3, FRMD4B, IGFBP5, ACTC1, TBX1, TRIM29, ZDHHC11, PPFIBP2, PDE11A, CDCP1, TMEM37, LAMA2, AMOT, HSF4, SMO, MNX1, CD93, IDO1, EMILIN2, PINLYP, TRMT9B, STON1, UNC13A, FEZ1, SCG2, EGR2, SH3TC1, ABCA5, TMEM178B, SPANXA1, ZNF516, KRT16, SHC3, EFNA3, CGB3, NXF2B, MAL, ZNF618, IL7R, MSH5, PCDH10, SMCO4, TSPY2, CFAP58, LUZP2, C2orf76, NCAM2, PCDH7, SPATA31C2, STAT4, ZNF556, APBA1, PELI1, KCNE4, ERAP2, LOXL4, SFMBT2, GRIN2A, VSTM4, PDE7B, LMCD1, CDH7, MICAL2, COL3A1, EREG, FOXD3, NKD2, CNTN1, TDO2, LAMA1, ZNF660, FRMPD4, SELENBP1, ASTN1, ARHGDIB, CLMN, PTPRN, CGB1, CD69, OTULINL, PDGFRL, ITGB2, GJC2, GRK3, GARIN1A, LRP1B, RND3, GDF6, EGLN3, ASPNAT, SPP1, TRIL, BATF, IL11, TAGLN, ST8SIA2, NDRG1, TSPAN33, LAIR1, TENT5C, LGR6, DAPK1, RHBDL1, GLI2, PRDM8, ACADL, BOC, ADGRE1, CD37, LRP4, BMP4, XIRP1, RGS2, HPDL, KCNA7, COL5A3, CACNB2, DMBT1, NHS, PITPNC1, FAM124A, MAOA, PDCD1LG2, SLC7A8, CALB1, CAVIN2, RNF180, ZNF821, MMP9, PCDHB5, ISLR2, KCNT2, SEMA6B, ST8SIA1, NRCAM, TMEM45A, TLX2, BTC, MEX3A, SLC7A14, AGT, BHMT2, ABTB3, TACR3, KCNJ2, A2M, SEMA3F, CSGALNACT1, MAGEC3, RASSF4, COLEC12, C5AR1, NXF2, ADCY1, AXIN2, MEF2C, CRYAB, POU2F2, CDH12, SPON2, SOX21, PRKG2, S100A4, TCAF2, TEAD2, FOXO1, HAPLN1, SLC40A1, ST6GALNAC5, S1PR5, CKMT1B, PRSS3, GALNT5, XYLT2, SOWAHC, GHR, TMEM40, MYH10, CITED4, SUSD2, PCDHGA4, AGBL2, MAP2K6, F2RL2, WLS, ASB2, NBL1, CPA4, ITGA11, SSTR2, LYPD5, SPNS2, FOXO6, PHACTR1, ELMO1, ST8SIA5, SLPI, IFITM10, CCN2, RIMS1, DUSP15, TENT5B, MAST4, MAPK8IP2, ZNF502, FAM78B, SULF1, MGAT5, JAKMIP2, PLEKHG4, DTNA, LHB, SIGLEC15, SOX2, SERPINB9, ARHGEF35, ARL14, SCN9A, MGAT4A, ARSK, FGFR4, KYNU, VCY1B, EDARADD, LIPH, CGB8, PLPP4, SULF2, ENPP2, SCNN1D, SOX3, PRKAR2B, CHD7, RAB39B, SPAG4, ABCA4, APLN, FPR1, OLFML3, PCSK5, RIMKLA, PRICKLE1, FGF5, CSMD2, SRRM3, GCNT2, UBAP1L, CXCL8, RARB, COL15A1, ACOT11, RORA, TFF2, TIPE3, PAPSS2, PKDCC, SLC60A1, EHF, SYCE2, EDNRA, PCDH15, PCBP3, DHCR24, TUSC3, COL8A2, SPOCK2, SPANXD, MAF, MSR1, ZC4H2, MTARC1, SAMD5, SP6, AQP9, CHRNA7, RGS16, MAP2, RRM2, VIPR1, GAB2, C11orf86, ZNF415, IL4I1, KCNK3, THBS1, TSPOAP1, TNC, CCDC190, ACTBL2, CMPK2, EDNRB, NPIPB6, ITGB3, TNFRSF1B, KHDRBS3, MEGF10, AKAP6, ABCA13, LONRF2, BMPR1B, SPRY1, TMCC2, HLX, TMCC3, WNK4, MLLT3, TPPP, ABTB2, SYNE4, PDPN, PDE10A, EFR3B, SLC52A3, POF1B, C8orf48, ANGPT1, FBXW10B, BRINP2, CGB5, VCX2, NPFFR2, SRPX2, HHIPL2, SPANXB1, GPR35, PTX3, PADI3, SYT15, LGALSL, LCP1, ADAMTS3, DLX3, AK8, CLGN, COX6B2, ADAM8, MFAP3L, GFI1, KCNK5

Column: 41598_2019_39564_MOESM1_ESM.docx-0-Gene
Caption: even though no significant alteration in genetic copy number was detected (see supplementary Fig. **S1**)  Supplementary Information
Genes (42): CADM2, FBN1, KCNK13, PROM1, HPRT1, GCSAML, SFMBT2, RIMS1, BMP5, VIT, PAK3, CADM3, ADAM33, NPY4R, FOXO1, MAGED4B, EMILIN2, PRDM9, SATB1, MYO10, CNTN1, PBX1, CXCL12, CCBE1, CEACAM1, NRCAM, CCND2, FOXD3, ZNF502, HTRA1, MAF, CHD7, WNT10B, KCNA2, AIF1L, NCAM2, ATP1A3, XIRP1, NKX2-2, SIRPA, PLPPR4, CHI3L1

Column: 41598_2019_Article_39564.nxml--Symbol
Caption: Notably, 58 transcripts were commonly regulated in both cell lines, whereas **1**  Commonly regulated DEGs between LN-229 KO × WT and LN-428 OE × EVCHD7AIF1LZNF502C4orf26FRMPD4MSC-AS1ABCA1CCL5KIF26BPXYLP1SLCO1A2CHMP1B2PMYH16RN7SL2RN7SL3HAPLN1BMPR1BZNF618
Genes (10): KIF26B, ABCA1, ZNF618, HAPLN1, ODAPH, PXYLP1, CCL5, BMPR1B, SLCO1A2, FRMPD4
